Source: Rummagene, which extracts columns of genes from supplementary tables. Genes are given as human symbols even where the study used another organism, and not in the table's order.

Genes (13): FUS HNRNPC HNRNPK HNRNPL IGF2BP1 KHSRP PCBP1 RBFOX2 RBM22 SRSF9 TAF15 TIA1 TRA2A
Column: nihpp-2024.01.29.577729v1.nxml--RBP_Target

Genes (13): FUS HNRNPC HNRNPK HNRNPL IGF2BP1 PCBP1 RBFOX2 RBM22 SRSF9 TAF15 TARDBP TIA1 TRA2A
Column: nihpp-2024.01.29.577729v1.nxml--RBP_Target_1

Paper: PMC10862761
